Paper: PMC12040896
Source: Rummagene, which extracts columns of genes from supplementary tables. Genes are given as human symbols even where the study used another organism, and not in the table's order.

Column: fgene-16-1527713.nxml-TABLE_1-Gene
Genes (10): CEACAM1, GLDC, GNG7, GZMK, IFI27, LY96, PLEKHA1, TCN2, TNFAIP6, VCAN
